Paper: PMC12071956
Gene lists read by software from the paper's tables and supplementary files (Rummagene). Names were converted to human gene symbols, whatever the organism studied; row order is not kept.

Column: cancers-17-01538.nxml-Table_3-Channel_Type
Genes (9): KCNMA1, KCNN4, TRPM7, TRPV6, KCNG3, TRPM4, KCNC4, TRPV1, KCNA1
